Paper: PMC10363146 (part 7 of 27)
Source: Rummagene, which extracts columns of genes from supplementary tables. Genes are given as human symbols even where the study used another organism, and not in the table's order.

Column: 41598_2023_38681_MOESM1_ESM.pdf-359-SLITRK6
Caption: statistically significant increase of Myc in normal compared to tumour tissue (Supplementary file, Fig. **S1**)  Supplementary Information
Genes (26): ADGRB1 BACE1 CEP72 DSTN ENTPD3 FANCB GBP4 HIF1A MEX3B MID2 MYCBP MYLK NPHS1 OR4A47 PARP11 PLA2G1B PLEKHG6 PRKDC RCSD1 RTL1 SPTBN5 SUSD5 TOR4A U2AF2 USP51 VIPR2

Column: 41598_2023_38681_MOESM1_ESM.pdf-359-C4orf43
Caption: statistically significant increase of Myc in normal compared to tumour tissue (Supplementary file, Fig. **S1**)  Supplementary Information
Genes (25): ALOXE3 AMZ1 BANK1 BHLHA15 C2 CD79A DGKG GPR174 H3-3B HOXC10 HTR1D MYCL MYNN PCDH19 PLEKHF2 SCARA5 SHE SLAMF8 STEAP2 SYNPO2 SYT16 VEZT VRK1 XPC ZNF560

Column: 41598_2023_38681_MOESM1_ESM.pdf-359-CD48
Caption: statistically significant increase of Myc in normal compared to tumour tissue (Supplementary file, Fig. **S1**)  Supplementary Information
Genes (24): BCL11B CD3D DCANP1 FADS2 GDAP1 GIMAP6 ILDR1 KAT6A KDM6A KDR KHDC1 LIG1 MYMK NFIA NMT2 NWD2 PCDHGA9 PCDHGC4 PF4 POLA1 SEL1L2 SLC22A4 STOX2 TMC7

Column: 41598_2023_38681_MOESM1_ESM.pdf-359-EIF5A2
Caption: statistically significant increase of Myc in normal compared to tumour tissue (Supplementary file, Fig. **S1**)  Supplementary Information
Genes (24): ADIG ASB2 BTNL2 CAV3 CDS2 COL2A1 CTCFL GABRB1 IGSF5 IL33 LAX1 LRIT3 LRRC55 MMP28 NDN NLRP2 NUDCD1 PHOX2A POLE2 QTRT2 SH2D1A TMEM54 TMSB15B ZBED2

Column: 41598_2023_38681_MOESM1_ESM.pdf-359-MBTPS2
Caption: statistically significant increase of Myc in normal compared to tumour tissue (Supplementary file, Fig. **S1**)  Supplementary Information
Genes (24): BRCA2 C7 CEACAM19 CWF19L2 FCRL3 GBP7 GUCA1C ID4 IKZF3 KCNN4 LAG3 LMOD1 NCAPG2 NDST3 PKN3 PTPRT QSER1 ROBO1 RPL26 SGCG SLAMF7 SLC5A4 TMEM150C TNFSF13B

Column: 41598_2023_38681_MOESM1_ESM.pdf-359-PNMA2
Caption: statistically significant increase of Myc in normal compared to tumour tissue (Supplementary file, Fig. **S1**)  Supplementary Information
Genes (24): AFG2A AKAP9 ARID4A C1QTNF2 CLEC4A EOMES FUT8 HHIPL1 HNRNPH2 JAG1 KLHL23 MAFB MANSC1 MN1 PITX1 RGPD5 RORB RRM2B SLC14A2 SLC27A2 SLFN5 TMEM100 TRAT1 TRIM17

Column: 41598_2023_38681_MOESM1_ESM.pdf-360-PDZRN4
Caption: statistically significant increase of Myc in normal compared to tumour tissue (Supplementary file, Fig. **S1**)  Supplementary Information
Genes (22): ADH1C ASB15 C4A CAMK1G CARD16 CNRIP1 CXCL9 DSCC1 EFNB2 FAM43A GOSR2 GRHL2 KRT34 LCK MTBP PAWR PRELP RFC3 SHC4 TNXB TRIM29 ZNF831

Column: 41598_2023_38681_MOESM1_ESM.pdf-360-SEMA3G
Caption: statistically significant increase of Myc in normal compared to tumour tissue (Supplementary file, Fig. **S1**)  Supplementary Information
Genes (24): ACTA1 ANTXR1 CAMK4 CCDC3 CCR4 CXCR6 DAPP1 EIF3H FANCM FAP FGD5 LRRN3 MMRN1 OAS2 OR10H1 PCDHB4 PLN PLSCR1 PLXNC1 RNF150 RXFP1 SCARA3 SLC7A14 VSIG4

Column: 41598_2023_38681_MOESM1_ESM.pdf-360-LDHAL6B
Caption: statistically significant increase of Myc in normal compared to tumour tissue (Supplementary file, Fig. **S1**)  Supplementary Information
Genes (24): ALDH3B2 C12orf42 CD27 CELF3 CIP2A CLIC2 CPNE4 DOCK11 FES FMN2 FN1 FYN GPR12 KIF5C MCTP1 NCAM2 PCDHA8 PLXND1 PM20D1 PTX4 RAET1E SRSF3 TASP1 VEGFD

Column: 41598_2023_38681_MOESM1_ESM.pdf-360-LOC100188949
Caption: statistically significant increase of Myc in normal compared to tumour tissue (Supplementary file, Fig. **S1**)  Supplementary Information
Genes (25): APLN ARHGDIG ATP4B CALHM2 CALHM5 CD1C CLEC10A CRTAM CRYAB CYBB CYRIB GASK1A IL21R NBN NECAP1 PCDHGA5 RDX RHAG S100Z SLC26A8 SLC5A11 TGFB2 TGM2 TPT1 ZFHX4

Column: 41598_2023_38681_MOESM1_ESM.pdf-360-IGSF6
Caption: statistically significant increase of Myc in normal compared to tumour tissue (Supplementary file, Fig. **S1**)  Supplementary Information
Genes (25): ABCE1 ARSB CASP5 COL11A1 CYP2S1 DISP3 DLGAP2 FGFBP1 FHL2 FLT3 GNA14 GNL3 ITGA9 KCNA1 KCTD17 KIF20B MAP3K1 NEBL NLRP1 NLRP4 PARVA PGAP4 SSTR3 SULT1E1 UTP23

Column: 41598_2023_38681_MOESM1_ESM.pdf-360-LYPD6
Caption: statistically significant increase of Myc in normal compared to tumour tissue (Supplementary file, Fig. **S1**)  Supplementary Information
Genes (25): ABCA4 ANGPT1 CAPN5 CCL26 CMKLR1 CPNE7 CREBZF CTSS DCTN6 DHH ELK3 EOGT ERG FCRL5 GPR15 KLRC3 PBRM1 PCDHGB7 PIK3AP1 PPP1R12A RBM3 RPL30 SYNPO2L VGLL1 ZPBP

Column: 41598_2023_38681_MOESM1_ESM.pdf-360-ABI3BP
Caption: statistically significant increase of Myc in normal compared to tumour tissue (Supplementary file, Fig. **S1**)  Supplementary Information
Genes (23): ADGRL4 ANGPTL2 ANK1 C11orf58 CCND2 CFAP47 COL3A1 DDX10 GNG11 KCNT2 MAK16 MRGPRF NEDD4 PLSCR4 POTEM RDH12 RPS27 SELP ST8SIA2 TARDBP TCF4 THSD4 TMT1B

Column: 41598_2023_38681_MOESM1_ESM.pdf-360-LAYN
Caption: statistically significant increase of Myc in normal compared to tumour tissue (Supplementary file, Fig. **S1**)  Supplementary Information
Genes (25): BEST1 CMKLR2 CNTN5 CPSF6 CRCT1 CTDSPL2 CTSV HACD4 HELB IGSF1 LETM2 LYZ MIPOL1 NES NID2 NUP62CL PCDHGB2 PTK2 RGL1 RLIM SLC22A16 SLC40A1 SMOC2 TIGIT TM4SF1

Column: 41598_2023_38681_MOESM1_ESM.pdf-360-LY96
Caption: statistically significant increase of Myc in normal compared to tumour tissue (Supplementary file, Fig. **S1**)  Supplementary Information
Genes (24): AZU1 CCNA1 CUX2 EIF3E ENTHD1 FAR2 GLIPR1L1 IGSF9B KDELR3 LYN MMP1 NCAPD3 NTN4 NUAK1 PARM1 PATL1 PNOC SLC7A7 SSTR1 ST6GALNAC1 TERF1 TTC17 VIRMA XCR1

Column: 41598_2023_38681_MOESM1_ESM.pdf-360-NAV1
Caption: statistically significant increase of Myc in normal compared to tumour tissue (Supplementary file, Fig. **S1**)  Supplementary Information
Genes (23): AMOTL2 ANKDD1A CRYBB1 FRMD6 GABRA5 HSD11B1 ITGA11 KHDC1L LAMP5 ODAM P2RY6 PLEKHA2 PTPN7 RTL3 SLC2A10 SLC8A1 SOX17 TIE1 TLL2 TRIM22 UBASH3B USH1G ZNF460

Column: 41598_2023_38681_MOESM1_ESM.pdf-361-Unnamed_0
Caption: statistically significant increase of Myc in normal compared to tumour tissue (Supplementary file, Fig. **S1**)  Supplementary Information
Genes (6): BTG2 FAM20A KIF18A NLGN4X NUGGC WNT5A

Column: 41598_2023_38681_MOESM1_ESM.pdf-361-RRN3P1
Caption: statistically significant increase of Myc in normal compared to tumour tissue (Supplementary file, Fig. **S1**)  Supplementary Information
Genes (25): ADAMTS12 ALPK2 C1orf94 CHST8 CNTNAP3 F2R FASLG FPR2 GRK5 LILRB2 MED30 NOS3 NPL NR5A2 PAX6 PCDHAC2 PCDHB9 POSTN PRUNE2 PTPRH SCML4 SLC16A14 TMEM45A ZFAND1 ZNF423

Column: 41598_2023_38681_MOESM1_ESM.pdf-361-AFF2
Caption: statistically significant increase of Myc in normal compared to tumour tissue (Supplementary file, Fig. **S1**)  Supplementary Information
Genes (23): AFF3 AP1S2 C8orf34 CD19 CFH DSC3 GPR50 GPR85 GRIA1 HBEGF HPD LGALS2 LRRC8C PHYHIP PLCE1 RPL41 RPS12 S1PR1 SAMD3 SLC9A9 SNAI2 TFEC VIM

Column: 41598_2023_38681_MOESM1_ESM.pdf-361-H3F3C
Caption: statistically significant increase of Myc in normal compared to tumour tissue (Supplementary file, Fig. **S1**)  Supplementary Information
Genes (25): A2M APOBEC3C ARHGAP23 CD200R1 CD34 DOK2 EMC2 FGFR1OP2 LMO4 NLRP10 NLRP7 PANK2 PCDHB6 PPP1R16B RCN1 RHO SLC43A3 SMCO4 SOX30 SPTSSB TCEAL7 TNFSF18 TPM1 ZCCHC18 ZSCAN23

Column: 41598_2023_38681_MOESM1_ESM.pdf-361-PCDHB8
Caption: statistically significant increase of Myc in normal compared to tumour tissue (Supplementary file, Fig. **S1**)  Supplementary Information
Genes (26): ANKRD55 CCDC170 CPAP CR1 DTD2 EEF1A1 GABRA4 GALNT6 GPX8 ING3 INSL4 ME1 MEDAG MRC2 MRTO4 MYH7 PCDHB16 PCDHB7 RPS16 RUFY4 SH3RF2 SIRPA SULF1 TMPO TNC ZNF662

Column: 41598_2023_38681_MOESM1_ESM.pdf-361-OR51B5
Caption: statistically significant increase of Myc in normal compared to tumour tissue (Supplementary file, Fig. **S1**)  Supplementary Information
Genes (22): CARD9 DMBT1 FLI1 HEG1 HTR2B ITGA4 KCND3 LCTL LGI2 OLFM1 PALM2AKAP2 PDE8B PDLIM3 PKHD1L1 PTPRO SAMSN1 TNFRSF11B TRAM1 TSEN15 TSLP TSPO2 ZEB2

Column: 41598_2023_38681_MOESM1_ESM.pdf-361-AKAP7
Caption: statistically significant increase of Myc in normal compared to tumour tissue (Supplementary file, Fig. **S1**)  Supplementary Information
Genes (25): BNIP2 CDCA7 CYP8B1 DDX18 DERL1 FABP5 FBN1 FEZ1 LRRC71 MGP MSRB3 NXNL2 PLCB1 PTGER4 SLC4A7 SLFN12L STEEP1 STRA6 SYT9 TGFBI TMEM71 TNFSF11 TUBGCP4 XYLT1 ZNF521

Column: 41598_2023_38681_MOESM1_ESM.pdf-361-APOBEC3G
Caption: statistically significant increase of Myc in normal compared to tumour tissue (Supplementary file, Fig. **S1**)  Supplementary Information
Genes (26): ADGRD1 ARHGAP25 CDH5 DRD1 ECSCR EDN1 FBXO39 FLRT2 HTR2A IL1RAP KCNK6 KLHL4 LRP1 MFAP4 PCDHB10 PCDHB3 RORA SERTM1 SLC25A21 SLC25A53 SPATA31C1 ST6GALNAC3 TFPI2 TUBB UCN2 WNT7A

Column: 41598_2023_38681_MOESM1_ESM.pdf-361-RRP15
Caption: statistically significant increase of Myc in normal compared to tumour tissue (Supplementary file, Fig. **S1**)  Supplementary Information
Genes (26): APBA1 ARSF ATM CCK CCNYL1 CD200 CDH11 DYNC1I1 ELOVL5 FOXC2 GCKR HPS5 IRF2BPL KCNG2 LOXL3 LRRC4C MRE11 OPTC PCDHA11 PDCD1LG2 PTGER2 RPL7 SLFN11 TMEM26 TMEM273 TRAPPC11

Column: 41598_2023_38681_MOESM1_ESM.pdf-361-TM4SF18
Caption: statistically significant increase of Myc in normal compared to tumour tissue (Supplementary file, Fig. **S1**)  Supplementary Information
Genes (25): CASP1 CCN5 CD80 COL22A1 CXCR5 DPYSL3 FADS1 FERMT1 FOXL1 GNG2 GUCY1A2 HLA-DRB1 IGFL1 IL2RG MAGEH1 NRROS NT5E PROS1 RARRES1 SACK1D SMCO3 STEAP1 TMEM150B TMEM64 TNNT2

Column: 41598_2023_38681_MOESM1_ESM.pdf-361-VNN_1_00
Caption: statistically significant increase of Myc in normal compared to tumour tissue (Supplementary file, Fig. **S1**)  Supplementary Information
Genes (17): CD163L1 DAB2 GAP43 HEPH IKBIP IL23A LOX MAL2 MYOCD PCSK5 PRKCB RHOJ RPS6KA5 TAS2R50 TRAPPC3L TSPAN2 TULP2

Column: 41598_2023_38681_MOESM1_ESM.pdf-362-OAS3
Caption: statistically significant increase of Myc in normal compared to tumour tissue (Supplementary file, Fig. **S1**)  Supplementary Information
Genes (25): ACTN4 ADIG BACE1 COL2A1 DCANP1 ENTPD3 JAML KHDC1 LY9 MIDEAS MYMK NMT2 NUP98 NWD2 OGN PLCXD3 PRKAR2B S1PR4 SHE STEAP2 STOM TCF12 TOR4A U2AF2 VIPR2

Column: 41598_2023_38681_MOESM1_ESM.pdf-362-RPS27A
Caption: statistically significant increase of Myc in normal compared to tumour tissue (Supplementary file, Fig. **S1**)  Supplementary Information
Genes (23): ASB2 CD79A CTCFL FOSL2 GABRB1 GBP7 GPR173 HIF1A IGSF5 KDM6A LIG1 NRG3 NUDCD1 PCDH19 RPL26 SLC22A4 SLFN5 TBCEL TMC7 USP51 VEZT VRK1 ZNF267

Column: 41598_2023_38681_MOESM1_ESM.pdf-362-SNTB2
Caption: statistically significant increase of Myc in normal compared to tumour tissue (Supplementary file, Fig. **S1**)  Supplementary Information
Genes (26): CD4 CDK2 EGR3 GDAP1 GPCPD1 HOXC10 KHDC1 LAX1 LBR NDN NDST3 PCDHB13 PCDHGA9 PCDHGC4 PF4 PHOX2A PI16 PKN3 RORB RRM2B SCARA5 ST8SIA6 SYT16 TMSB15B TNFSF13B UNC45B

Column: 41598_2023_38681_MOESM1_ESM.pdf-362-RPRML
Caption: statistically significant increase of Myc in normal compared to tumour tissue (Supplementary file, Fig. **S1**)  Supplementary Information
Genes (21): AGT ATAD5 CD3D CEACAM19 CFAP47 CWF19L2 GPR22 KCNN4 KDR MAFB NCAPG2 NDEL1 NFIA PITX1 PLEKHO1 QSER1 RAET1L RGPD5 SLITRK6 TM2D2 TRIM17

Column: 41598_2023_38681_MOESM1_ESM.pdf-362-RP1
Caption: statistically significant increase of Myc in normal compared to tumour tissue (Supplementary file, Fig. **S1**)  Supplementary Information
Genes (26): ARHGAP9 ATRX C1orf216 CASD1 CAV3 CDK14 CDON CDS2 CLEC4A FUT8 HHIPL1 HNRNPH2 KLHL23 LRIT3 MMP10 NKX3-1 PAEP PEAK1 PPRC1 PRNP S1PR2 SGCG TMA16 TMEM150C UBE2V2 ZPR1

Column: 41598_2023_38681_MOESM1_ESM.pdf-362-ARHGAP22
Caption: statistically significant increase of Myc in normal compared to tumour tissue (Supplementary file, Fig. **S1**)  Supplementary Information
Genes (25): AKAP9 CCL3 CCL7 CCR2 CD2 CD48 CLEC14A COL7A1 CXCL11 DENND11 DSE GNE GUCA1C ID4 ITGA1 MEF2C OLFML3 PPP2R2B SCCPDH SH2D1A SLAMF7 SLC27A2 TRH UTRN ZBP1

Column: 41598_2023_38681_MOESM1_ESM.pdf-362-CALU
Caption: statistically significant increase of Myc in normal compared to tumour tissue (Supplementary file, Fig. **S1**)  Supplementary Information
Genes (24): ARCN1 ARF6 ARID4A CAV1 CD14 CHST13 DIO2 DSTN EMP1 FBXL7 GIMAP4 HECA HNRNPA1L2 KIR3DL2 KLHDC8A MANSC1 MBTPS2 OR52W1 OR6F1 PLA2G5 RIPOR2 SGMS1 SLAMF6 TMEM100

Column: 41598_2023_38681_MOESM1_ESM.pdf-362-CTSK
Caption: statistically significant increase of Myc in normal compared to tumour tissue (Supplementary file, Fig. **S1**)  Supplementary Information
Genes (26): AFG2A CACNA2D4 CCL21 CCN1 DDX60 ELOVL3 FAM234B FANCB FGR GPRASP2 HAS1 HIVEP3 HK3 HLA-DRA HOXC11 LILRA5 MED13L MEF2A MID2 MS4A10 PLA2G2A PNMA2 PTCHD3 RASGEF1B SUSD5 TCEAL9

Column: 41598_2023_38681_MOESM1_ESM.pdf-362-FAM124B
Caption: statistically significant increase of Myc in normal compared to tumour tissue (Supplementary file, Fig. **S1**)  Supplementary Information
Genes (22): ALOXE3 CD226 CEP135 CXCL3 EHD2 FNBP4 GBP4 HMOX1 HOXC4 ITCH MS4A4A MYCL MYLK NFKBIA PARP11 PLEKHG6 RNF125 RNF17 RPL22 RTL1 SRGN TRIM34

Column: 41598_2023_38681_MOESM1_ESM.pdf-362-FYB
Caption: statistically significant increase of Myc in normal compared to tumour tissue (Supplementary file, Fig. **S1**)  Supplementary Information
Genes (26): APCDD1L ARF4 CEP72 GASK1B GPR174 GZMK HROB IL10 LRRC15 NLRP2 NPHS1 PELI2 PRAG1 PTP4A1 RECK SEL1L2 SGCE SLC4A1 SNAPC5 SP140 STOX2 TEX11 TFPI TRIP13 XPC ZNF560

Column: 41598_2023_38681_MOESM1_ESM.pdf-363-MRC1
Caption: statistically significant increase of Myc in normal compared to tumour tissue (Supplementary file, Fig. **S1**)  Supplementary Information
Genes (25): ABCE1 ABI3BP AZU1 C1QTNF2 CCR4 CCR5 CMKLR1 CYP2S1 ERG FAM43A GABRA5 GPR171 GRHL2 LAG3 NECAP1 PCDHGA5 PPP1R12A PTPN12 SGK1 SLC7A14 SLC9B2 SYNPO2L TASL UBASH3B VGLL1

Column: 41598_2023_38681_MOESM1_ESM.pdf-363-PHOSPHO2
Caption: statistically significant increase of Myc in normal compared to tumour tissue (Supplementary file, Fig. **S1**)  Supplementary Information
Genes (24): ACVRL1 ADGRL4 ANXA1 CARD16 CD209 CELF3 CRYM CTDSPL2 CYBB DISP3 DMP1 ELK3 IGSF1 KIF20B KLF4 LETM2 LMNB1 NTN4 PBRM1 PM20D1 PTPRT PTX4 SH2B3 THSD4

Column: 41598_2023_38681_MOESM1_ESM.pdf-363-TCEAL1
Caption: statistically significant increase of Myc in normal compared to tumour tissue (Supplementary file, Fig. **S1**)  Supplementary Information
Genes (25): ACKR3 CCNA1 CCND2 CRYAB FANCM FYN GNL3L ITGA9 KRT34 LCP2 MAP3K1 NAV1 NUAK1 PDGFB POTEM RHAG SELP SH2D2A SLC14A2 TASP1 TIGIT TLL2 TPT1 TRAT1 USH1G

Column: 41598_2023_38681_MOESM1_ESM.pdf-363-EFCAB1
Caption: statistically significant increase of Myc in normal compared to tumour tissue (Supplementary file, Fig. **S1**)  Supplementary Information
Genes (23): ABL2 ADH1C AIF1 CASP5 CCDC3 CIP2A CPNE7 CPSF6 CTSV GNA14 KLF10 NIBAN1 PDZRN4 PTK2 SERPINB2 SLC8A1 SSTR3 TGFB2 TGM2 TMT1B TTC17 TTYH3 ZNF831

Column: 41598_2023_38681_MOESM1_ESM.pdf-363-PLA2G1B
Caption: statistically significant increase of Myc in normal compared to tumour tissue (Supplementary file, Fig. **S1**)  Supplementary Information
Genes (25): ANK1 C11orf58 CAMK4 CD5 CFAP47 CLIC2 CNRIP1 CREBZF DCTN6 ENPP2 FLT3 GPR15 IGSF9B KHDC1L LYN MARCKSL1 NCAM2 NUP62CL PLEKHA2 PLSCR4 RRM2 SEMA3G SULT1E1 TNFRSF9 TRDMT1

Column: 41598_2023_38681_MOESM1_ESM.pdf-363-BANK1
Caption: statistically significant increase of Myc in normal compared to tumour tissue (Supplementary file, Fig. **S1**)  Supplementary Information
Genes (23): AMOTL2 BEST1 CAPN5 CDK17 CXCR6 DGKG FOXP3 GNG11 HVCN1 IL6 IRF4 KCNA6 LDHAL6B MFSD2A PTPN7 RDH12 RFC3 SLC40A1 SOX7 VEGFD VSIG1 XIRP1 ZNF460

Column: 41598_2023_38681_MOESM1_ESM.pdf-363-COL16A1
Caption: statistically significant increase of Myc in normal compared to tumour tissue (Supplementary file, Fig. **S1**)  Supplementary Information
Genes (22): AOAH DUSP4 EFNB2 EIF3E FES HELB HGF HSD11B1 KCTD17 MAPT MMP1 OR10H1 OR4A47 PCDHGB7 RBM3 RGL1 RLIM RNF150 SCARA3 SLC22A16 SLC26A8 TRIM29

Column: 41598_2023_38681_MOESM1_ESM.pdf-363-ILDR1
Caption: statistically significant increase of Myc in normal compared to tumour tissue (Supplementary file, Fig. **S1**)  Supplementary Information
Genes (23): ALDH3B2 CPNE4 DSCC1 FGD5 GIMAP6 GLIPR1L1 HACD4 HTR1D IGSF6 ITGA11 JAM3 KLRC3 LAMP5 MIPOL1 MTBP NCAPD3 NLRP4 OAS2 PCDHGB2 POTEF RBMXL1 SRSF3 TARDBP

Column: 41598_2023_38681_MOESM1_ESM.pdf-363-LRRC55
Caption: statistically significant increase of Myc in normal compared to tumour tissue (Supplementary file, Fig. **S1**)  Supplementary Information
Genes (24): ANGPT1 ATP4B C12orf42 CAMK1G CRCT1 CTSS ENTHD1 FADS2 HLA-DOA ITK LRRN3 LYPD6 MMRN1 NBN ODAM PLSCR1 PMEPA1 PUS7 RDX SLC5A11 SSTR1 ST6GALNAC1 TIE1 ZFHX4

Column: 41598_2023_38681_MOESM1_ESM.pdf-363-BRCA2
Caption: statistically significant increase of Myc in normal compared to tumour tissue (Supplementary file, Fig. **S1**)  Supplementary Information
Genes (25): ADAM28 ARHGDIG ASB15 CBLB COL11A1 DDX10 FLNA FRMD6 GOSR2 GPR12 IL33 KCNA1 KIF5C LCK MCTP1 PGAP4 PLCXD2 PLEK POLE2 RAET1E SHC4 STK17B TM4SF1 UTP23 XCR1

Column: 41598_2023_38681_MOESM1_ESM.pdf-364-CDR2
Caption: statistically significant increase of Myc in normal compared to tumour tissue (Supplementary file, Fig. **S1**)  Supplementary Information
Genes (26): ADAMTS2 AFF2 ARHGAP25 CHST8 CXCL13 DLC1 DOCK11 EDAR FBN1 ING3 LYPD5 ME1 MSRB3 MX2 PAWR PCDHB6 PCDHB7 PTGER4 PTPRE SCML4 SELE SIRPA ST8SIA1 TFPI2 TNFSF11 ZSCAN23

Column: 41598_2023_38681_MOESM1_ESM.pdf-364-ICOS
Caption: statistically significant increase of Myc in normal compared to tumour tissue (Supplementary file, Fig. **S1**)  Supplementary Information
Genes (24): ABI3 AFF3 ALYREF APBA1 BTLA CCDC170 CD200 CRACR2A CTNNAL1 DMBT1 FADS1 FLRT2 GNG2 HPS5 KCND3 PCDHB16 PCDHB8 PCDHGA12 PLXNC1 RCN1 SLC25A21 SLFN12L TNIP3 TUBB

Column: 41598_2023_38681_MOESM1_ESM.pdf-364-PCDHB4
Caption: statistically significant increase of Myc in normal compared to tumour tissue (Supplementary file, Fig. **S1**)  Supplementary Information
Genes (26): ARL4C BNIP2 CCL13 CD163L1 CD93 CFB DYNC1I1 FERMT1 FGFR1OP2 KCNG2 LCTL MFAP4 NRROS NXNL2 PCDHGA4 PRKCB PTX3 RORA RPL7 S100Z SEC23A STEAP1 TCEAL7 TPM1 TRA2B VGLL3

Column: 41598_2023_38681_MOESM1_ESM.pdf-364-ACTB
Caption: statistically significant increase of Myc in normal compared to tumour tissue (Supplementary file, Fig. **S1**)  Supplementary Information
Genes (24): ABCA4 ADAMTS7 BUD13 CCNYL1 CCR1 CD53 CDH5 DTD2 EDN1 FGFBP1 GABRA4 GPR19 LRP1 MAGEH1 MGP MYH7 OR51B5 SERPINE2 SLC4A7 TMEM273 TNNT2 TRAPPC3L TRPA1 TULP2

Column: 41598_2023_38681_MOESM1_ESM.pdf-364-ITGA5
Caption: statistically significant increase of Myc in normal compared to tumour tissue (Supplementary file, Fig. **S1**)  Supplementary Information
Genes (23): AKAP7 AXL AZIN1 CD80 CNTNAP3 FOXC2 FOXL1 HLA-DQA1 IARS1 IL11 IL2RG LRRC4C MARCO MDFI PKHD1L1 PROS1 PRUNE2 RARRES1 S1PR1 TMEM200A TNFRSF11B TSLP ZPBP

Column: 41598_2023_38681_MOESM1_ESM.pdf-364-APLN
Caption: statistically significant increase of Myc in normal compared to tumour tissue (Supplementary file, Fig. **S1**)  Supplementary Information
Genes (24): APOBEC3G ATM BAGE BTBD19 CASP1 CNOT7 DDX3X EREG FSTL1 GAP43 GRIA1 IL2RA LCP1 LOX LRRC8C NUP107 PCDHB10 SAMD3 SERPINB9 SERTM1 SYT9 TAS2R50 TMEM45A WEE1

Column: 41598_2023_38681_MOESM1_ESM.pdf-364-ARSB
Caption: statistically significant increase of Myc in normal compared to tumour tissue (Supplementary file, Fig. **S1**)  Supplementary Information
Genes (25): B3GNT7 CCK CCN2 CD38 DAB2 FRMD4B GCKR HLA-DRB1 IRF1 NR5A2 PANK2 PARM1 PCDHB9 PIM2 PTGER2 PTPRH RHO RRP15 RUBCNL RUFY4 SDS STAT4 STEEP1 ZFAND1 ZNF423

Column: 41598_2023_38681_MOESM1_ESM.pdf-364-C3orf64
Caption: statistically significant increase of Myc in normal compared to tumour tissue (Supplementary file, Fig. **S1**)  Supplementary Information
Genes (25): A2M ADGRD1 ANKRD55 AP1S2 C8orf34 CR1 DPYSL3 EPB41L2 FUT4 GAL GPR85 GPX8 ICAM1 ITGA4 NPL PCDHAC2 RPS6KA5 SH3RF2 SMCO3 TCF4 THBD TM4SF18 TRABD2A TRIM22 ZNF660

Column: 41598_2023_38681_MOESM1_ESM.pdf-364-RPS27
Caption: statistically significant increase of Myc in normal compared to tumour tissue (Supplementary file, Fig. **S1**)  Supplementary Information
Genes (23): ADORA2B CD34 CLDN1 CNTN5 COL10A1 DOK2 IKBIP IL23A LGALS2 NLRP10 NT5E OLFM1 PAG1 PDE8B PTHLH SMCO4 TFF2 TJP1 TMEM64 TMEM71 TNFSF18 WNT5A ZEB2

Column: 41598_2023_38681_MOESM1_ESM.pdf-364-CUX2
Caption: statistically significant increase of Myc in normal compared to tumour tissue (Supplementary file, Fig. **S1**)  Supplementary Information
Genes (19): ANKRD1 APOBEC3A CCN4 CDCA7 CPAP EHD4 FLI1 FLNC IL1RAP IRF8 LGI2 MED30 MPEG1 PTPRO RFTN1 RTP5 SLC16A14 TIMP3 ZCCHC18

Column: 41598_2023_38681_MOESM1_ESM.pdf-365-CLDN11
Caption: statistically significant increase of Myc in normal compared to tumour tissue (Supplementary file, Fig. **S1**)  Supplementary Information
Genes (26): ANTXR1 APOBEC3C ATP6V1C1 BCL11B BHLHA15 C2 CALHM5 CAVIN1 CEACAM21 CILP2 COL6A2 EMILIN2 FCRL5 FOLR2 H3-5 IFI16 MEX3B PALLD PARVA PCSK5 SKIL SLIT3 STAB1 TAGLN WNT7A XYLT1

Column: 41598_2023_38681_MOESM1_ESM.pdf-365-NNMT
Caption: statistically significant increase of Myc in normal compared to tumour tissue (Supplementary file, Fig. **S1**)  Supplementary Information
Genes (26): ACTA2 ANGPTL2 ANKDD1A ASAP1 CCIN CD27 COL5A1 FERMT3 FHL2 GBP1 GRK5 LAMA4 LMOD1 MALL MICAL2 MRGPRF PLEKHG2 PLN SNAI2 STRA6 SYNPO2 THBS1 TMEM54 TMF1 VASH1 VCAM1

Column: 41598_2023_38681_MOESM1_ESM.pdf-365-SPTBN5
Caption: statistically significant increase of Myc in normal compared to tumour tissue (Supplementary file, Fig. **S1**)  Supplementary Information
Genes (24): ADA BMAL2 C1R C4A CD1C CD200R1 CLEC10A CXCL8 FAR2 FEZ1 FN1 IL4R LOXL3 MAK16 MELTF MRC2 NID2 NUBPL PLTP PRKDC RASSF2 SLC25A53 STX11 TNC

Column: 41598_2023_38681_MOESM1_ESM.pdf-365-ZBED2
Caption: statistically significant increase of Myc in normal compared to tumour tissue (Supplementary file, Fig. **S1**)  Supplementary Information
Genes (24): ARHGAP30 CCL26 CSF2RB DLGAP2 FABP5 FILIP1L IKZF3 KAT6A KCNK6 KIRREL1 PABPC1 PHYHIP PMP22 RNF19A SEMA7A SIGLEC1 SLAMF8 SLC25A32 SLC2A10 SLC43A3 SLC7A7 SLC9A9 SLFN11 SMOC2

Column: 41598_2023_38681_MOESM1_ESM.pdf-365-C1S
Caption: statistically significant increase of Myc in normal compared to tumour tissue (Supplementary file, Fig. **S1**)  Supplementary Information
Genes (24): ADAM19 ADAMTS12 CRYBB1 CYRIB DERL1 EIF3H GLIPR1 GPR50 H3-3B LAYN LYZ OLFML2B PCDHB3 PNOC QTRT2 ROBO1 SMARCA1 TNFAIP2 TNXB TRPV2 TRPV3 TSPAN2 UCN2 VCAN

Column: 41598_2023_38681_MOESM1_ESM.pdf-365-FCRL3
Caption: statistically significant increase of Myc in normal compared to tumour tissue (Supplementary file, Fig. **S1**)  Supplementary Information
Genes (23): AEBP1 ARHGAP23 ART4 CGAS CHST11 CNN1 COL3A1 FMN2 FPR3 GLIPR2 HRH1 HTR2B KLHL4 LILRB5 LMCD1 MN1 MYOCD P2RY6 PALM2AKAP2 PATL1 SIGLEC7 SYT12 VSIG4

Column: 41598_2023_38681_MOESM1_ESM.pdf-365-RPGR
Caption: statistically significant increase of Myc in normal compared to tumour tissue (Supplementary file, Fig. **S1**)  Supplementary Information
Genes (25): CALHM2 CFH CRTAM ELAPOR1 EOMES HAPLN3 KCNT2 LY96 MCAM MRE11 MYADM MYCT1 MYNN PIK3AP1 POSTN PTPN22 RTL3 SLC5A4 SPARC TERF1 TFEC TGFBI TIPE1 TMEM26 VIM

Column: 41598_2023_38681_MOESM1_ESM.pdf-365-TNFSF8
Caption: statistically significant increase of Myc in normal compared to tumour tissue (Supplementary file, Fig. **S1**)  Supplementary Information
Genes (24): ACTG1 ACTN1 AKAP12 ALPK2 AMZ1 CALD1 CD109 DHH FAP FBLN5 FMOD GNL3 JCHAIN MICAL2 MMP28 NES NFATC2 PDCD1LG2 PDLIM3 RHOJ SAMSN1 STAG1 SULF1 VIRMA

Column: 41598_2023_38681_MOESM1_ESM.pdf-365-ARHGAP15
Caption: statistically significant increase of Myc in normal compared to tumour tissue (Supplementary file, Fig. **S1**)  Supplementary Information
Genes (22): ADGRB1 B3GNT5 CD19 CD70 CLDN6 COL5A2 CXCR3 DAPP1 F2R FBLIM1 INHBA MEDAG MTAP OXTR PDLIM4 PLEKHO2 POU2AF1 PPP1R18 RCSD1 SIGLEC14 THBS2 TMEM106A

Column: 41598_2023_38681_MOESM1_ESM.pdf-365-LOXL2
Caption: statistically significant increase of Myc in normal compared to tumour tissue (Supplementary file, Fig. **S1**)  Supplementary Information
Genes (24): ADAM12 ATP10A CCR7 CD163 CD1A CDH11 COL1A1 EEIG2 GALNT6 GASK1A HEG1 HEPH IL17B IL21R LILRA6 NEDD4 NLRP1 PLXND1 PPP1R16B PRELP PXDN SLAMF1 TMEM150B TREM1

Column: 41598_2023_38681_MOESM1_ESM.pdf-366-TCP11L1
Caption: statistically significant increase of Myc in normal compared to tumour tissue (Supplementary file, Fig. **S1**)  Supplementary Information
Genes (26): ADIPOQ ADM2 ATP2A3 BZW2 C1QTNF1 CASP14 CATSPER1 COL5A3 EVI2A HPGDS IRAK3 LRCH3 METTL21C NFX1 OIT3 PEAR1 PGM2 PLK5 RGP1 SETX SSMEM1 TM6SF2 UBASH3A UBE2J1 XKRX ZNF704

Column: 41598_2023_38681_MOESM1_ESM.pdf-366-VPS25
Caption: statistically significant increase of Myc in normal compared to tumour tissue (Supplementary file, Fig. **S1**)  Supplementary Information
Genes (22): ADAM10 ADAMTS4 ART1 AVPR2 B4GALT6 C1QB CDSN CMYA5 CPA1 CTHRC1 FIBCD1 FKBP10 MFSD1 MTMR9 NID1 PRKD3 PSG6 RMP64 TMCC1 TMEM39A TSPAN5 ZNF121

Column: 41598_2023_38681_MOESM1_ESM.pdf-366-OR4F21
Caption: statistically significant increase of Myc in normal compared to tumour tissue (Supplementary file, Fig. **S1**)  Supplementary Information
Genes (26): ANKRD30BL ARAP3 ARHGEF3 ARL13B BTK CEP85L CTPS1 DOK1 EDNRA ENTPD7 ERI1 EXOC3L4 GALNTL6 GATA6 GRIN1 HILPDA NLGN3 NSG1 NXPE4 PAGE2B PGRMC2 PGS1 TASOR TOPORS TTYH2 VSX2

Column: 41598_2023_38681_MOESM1_ESM.pdf-366-C1orf173
Caption: statistically significant increase of Myc in normal compared to tumour tissue (Supplementary file, Fig. **S1**)  Supplementary Information
Genes (25): ALDH3B1 BSPRY C5AR1 CANT1 CARS1 CCL11 GLE1 GYPC HAVCR2 HLA-DOB IL17RD ITGAM MARVELD1 MRPL3 MYO1G NKD1 PCDH17 PDLIM1 PLPPR4 RAC3 RIC1 SET SMIM43 VCPIP1 ZDHHC13

Column: 41598_2023_38681_MOESM1_ESM.pdf-366-CSDC2
Caption: statistically significant increase of Myc in normal compared to tumour tissue (Supplementary file, Fig. **S1**)  Supplementary Information
Genes (21): AKAP5 ANPEP ASB11 C8orf58 CAPZA1 CTSA DCUN1D1 GTF2E1 HHATL MAK MAP3K6 MEIS3 PRPH2 RASA2 RNF32 SKOR1 SLC43A1 SMC2 TYMP XPA ZNF813

Column: 41598_2023_38681_MOESM1_ESM.pdf-366-GTPBP2
Caption: statistically significant increase of Myc in normal compared to tumour tissue (Supplementary file, Fig. **S1**)  Supplementary Information
Genes (26): ACO1 APOC2 DCP1A DDN DENND6A DOP1B DUSP7 GUCY1A1 HCK IL1A LAIR1 MCOLN2 MRPS22 MS4A6A NCBP2 NPDC1 NXF3 RAD21 RTN4RL2 SSTR2 SVIL SYTL2 TINF2 VAV1 XKR9 ZDHHC21

Column: 41598_2023_38681_MOESM1_ESM.pdf-366-SIRPD
Caption: statistically significant increase of Myc in normal compared to tumour tissue (Supplementary file, Fig. **S1**)  Supplementary Information
Genes (22): ADIRF ARID1A ARPP19 ATP13A3 BEST4 EPHB2 HLA-DMA IGF2 LACTB2 MNMIP1 MYO6 NRG2 PALM2AKAP2 PDGFA PLAAT3 PRKCH PSIP1 SBF2 SSUH2 UBXN2B UHRF2 ZC3HAV1L

Column: 41598_2023_38681_MOESM1_ESM.pdf-366-C3orf52
Caption: statistically significant increase of Myc in normal compared to tumour tissue (Supplementary file, Fig. **S1**)  Supplementary Information
Genes (25): ATP8B1 CASQ2 CD82 CLIC4 DCAF13 FXYD5 IKBKB ITIH3 LBX2 LTC4S MSC MT3 OXR1 PRR29 PTGIR RNF168 SH3PXD2B SLC22A3 SLC6A1 STEAP3 TMEM176A TNFRSF8 UMODL1 VMO1 ZDHHC23

Column: 41598_2023_38681_MOESM1_ESM.pdf-366-HAUS6
Caption: statistically significant increase of Myc in normal compared to tumour tissue (Supplementary file, Fig. **S1**)  Supplementary Information
Genes (25): ABCG4 EIF4G2 FBXO5 FCGR2A FYTTD1 GOLGA6A HLA-DMB HLA-G IZUMO1 KSR2 MOXD1 MTMR7 NAA15 PPM1J PRPF38A RABGAP1 RAPGEF5 SLC37A2 SP1 TSC22D2 UNC13D WNT5B ZBTB10 ZBTB26 ZNF623

Column: 41598_2023_38681_MOESM1_ESM.pdf-366-LOC728392
Caption: statistically significant increase of Myc in normal compared to tumour tissue (Supplementary file, Fig. **S1**)  Supplementary Information
Genes (24): ACER3 CALY CEBPG DEFA1B EFHC2 ERICH6 FBXO45 FMN1 HES2 HRC IGDCC3 LILRA2 LRRC37A MUSTN1 PLXNA2 RARG SH2D6 STAT5A TMEM132A TNFRSF19 UBA3 UGT2A1 ZNF525 ZNF91

Column: 41598_2023_38681_MOESM1_ESM.pdf-367-RPL22L1
Caption: statistically significant increase of Myc in normal compared to tumour tissue (Supplementary file, Fig. **S1**)  Supplementary Information
Genes (25): ASTE1 C19orf38 C1QA DCLRE1B DEFB103B DENND4C ELF5 F2 HAMP IL5RA KIF9 MMP11 NDRG4 OPN4 OR2AE1 PRDM1 PSG2 SCN10A SEC14L1 SH3GL2 SLC29A1 TOMM70 TTLL7 WNT7B ZNF292

Column: 41598_2023_38681_MOESM1_ESM.pdf-367-TSKU
Caption: statistically significant increase of Myc in normal compared to tumour tissue (Supplementary file, Fig. **S1**)  Supplementary Information
Genes (24): ADCY4 APOC1 AVPR1B BATF3 BMX CCNB3 CCNL1 CRK DAAM2 DICER1 FIG4 GDF7 MAGEL2 NCF4 PCNP PGPEP1L PILRA RELT RPS13 SIGLEC5 SLAMF9 SLC15A2 SLC67A1 SYT11

Column: 41598_2023_38681_MOESM1_ESM.pdf-367-CC2D2B
Caption: statistically significant increase of Myc in normal compared to tumour tissue (Supplementary file, Fig. **S1**)  Supplementary Information
Genes (24): ACER2 ACSL6 ADGRL3 AGO2 ANKRD34B BTN2A2 CCRL2 CD8A CMTM3 CXCL2 DQX1 DTX3L GJA8 JCAD LRRC75A NFASC NUDT16 PFKFB1 PIK3C2A PLEKHD1 PPP2R2A RMI2 SLC39A14 SYNE3
